Paper: PMC12780087
Source: Rummagene, which extracts columns of genes from supplementary tables. Genes are given as human symbols even where the study used another organism, and not in the table's order.

Column: 41598_2025_32501_MOESM1_ESM.pdf-2-Gene
Genes (9): COL4A1 CPAP GSG1L JPH2 RORA SLC13A4 SPIRE1 TMEM169 XK
